Paper: PMC3553105
Source: Rummagene, which extracts columns of genes from supplementary tables. Genes are given as human symbols even where the study used another organism, and not in the table's order.

Column: pone.0053475.s001.docx-0-Geneb; pone.0053475.s002.docx-0-Geneb
Caption: pathway. The full panel of SNPs genotyped, their function and location are given in **Table S1**  SNP location and Function. Lists all SNPs analyzed and their minor allele frequency, gene, and function or location by RS number.(DOCX)  Click here for additional data file
Genes (6): CBS, MTHFR, MTR, MTRR, SHMT1, TYMS
